Paper: PMC10961073
Source: Rummagene, which extracts columns of genes from supplementary tables. Genes are given as human symbols even where the study used another organism, and not in the table's order.

Column: cmar-16-199.nxml-Table_3-Immune_Cell_Types
Genes (14): CD274, CSF1R, LAG3, CTLA4, CD1C, CD14, CD79A, NRP1, TIGIT, CCR7, HLA-DPA1, CD8B, HLA-DRA, HLA-DQB1
